Paper: PMC6629684
Gene lists read by software from the paper's tables and supplementary files (Rummagene). Names were converted to human gene symbols, whatever the organism studied; row order is not kept.

Column: 41598_2019_Article_46750.nxml--Sub_class
Caption: We found 1**2**  Association of GCKR rs780094-T with lipidsTAGDAGMAGGPIGPEGPCGSL
Genes (6): CTSA, DAG1, GPI, GYPC, GYPE, MAG
